Paper: PMC6656981
Gene lists read by software from the paper's tables and supplementary files (Rummagene). Names were converted to human gene symbols, whatever the organism studied; row order is not kept.

Column: zookeys-861-001-s001.xls-Sheet1-Fragment_No
Caption: Partial sequences of rrnL, cytb, nad**1**
Genes (7): F5, F2, ATP5PF, F7, F3, F8, F9
